Paper: PMC13736882
Gene lists read by software from the paper's tables and supplementary files (Rummagene). Names were converted to human gene symbols, whatever the organism studied; row order is not kept.

Column: ao6c09380_si_001.pdf-1-Gene_name
Genes (44): APOA5 APOB APOE APOH C1QA C1QB C1QC C4A C4B C4BPA C4BPB C6 C8A C8B C8G C9 CFB CFD CFH CLEC3B CLU COMP F10 F11 F2 F9 FN1 GSN HRG HSPA8 ITGB3 KNG1 LBP LTF PF4 PF4V1 PPBP S100A9 SAA1 SERPINA5 SERPINC1 SERPIND1 SERPING1 VTN
